Paper: PMC3257199
Source: Rummagene, which extracts columns of genes from supplementary tables. Genes are given as human symbols even where the study used another organism, and not in the table's order.

Column: 1745-6150-6-59.nxml--Gene_name_ID
Caption: genes for the presence of alternative splicing and several examples have been found (Table **5**)  Alternative splicing in Eutheria-specific domesticated genesPNMA2PNMA3MOAP1ZCCHC12ZCCHC18POGKPRKRIRTHAP9Buster3PGBD1PGBD2PGBD5
Genes (22): ARC, CCDC8, ERVFRD-1, ERVW-1, KRABD2, MOAP1, NYNRIN, PEG10, PNMA2, PNMA3, PNMA5, PNMA6A, PNMA8A, PNMA8B, RTL3, RTL4, RTL5, RTL6, RTL9, SCAND3, ZCCHC12, ZCCHC18

Column: 1745-6150-6-59.nxml--Gene_name
Genes (12): MOAP1, PGBD1, PGBD2, PGBD5, PNMA2, PNMA3, POGK, THAP12, THAP9, ZBED8, ZCCHC12, ZCCHC18
